Paper: PMC13654719
Gene lists read by software from the paper's tables and supplementary files (Rummagene). Names were converted to human gene symbols, whatever the organism studied; row order is not kept.

Column: v1.xml-Table_2-Unnamed_0
Genes (6): CCL2, CCL4, CCL5, CCND1, CXCL8, PPARG
